Paper: PMC12335718
Gene lists read by software from the paper's tables and supplementary files (Rummagene). Names were converted to human gene symbols, whatever the organism studied; row order is not kept.

Column: tcr-14-07-4429-supplementary.pdf-2-Gene_symbol
Genes (35): C5AR1, CCND1, CDK1, CENPF, CLU, COL17A1, COL4A2, CXCL12, EDNRB, EPHB6, ETV7, FGF1, FN1, GATA6, ICAM1, ID2, ITGAV, KIF14, KITLG, LAMB3, NME1, PBK, PIK3C2B, PLAU, PLAUR, PPP2R5A, PTGS2, PYCARD, RPS6KA1, SERPINE1, SGK1, THY1, TP63, TRIM28, WNT5A
